Paper: PMC5454957
Source: Rummagene, which extracts columns of genes from supplementary tables. Genes are given as human symbols even where the study used another organism, and not in the table's order.

Column: ijms-18-01045.nxml--Gene_Symbol
Caption: used as the threshold for MFS. Finally, we obtained 56 Ensembl IDs (listed in **Table 2**)  Novel genes inferred by Random Walk with Restrart (RWR)-based methodCCL20CCL4CCR8CD19CD276CD40LGCD80CD8ACSF2CSF3CXCL1CXCL11CXCL13CXCL16CXCL5CXCL9CXCR1CXCR2GAPDHGZMBHLA-DRB5IL13IL15IL1AIL1BIL1RNIL23AIL2RAIL9JUNMMP9MYD88PTPRCSELESTAT1STAT6TGFB1TGFBITLR2TLR7TLR9VCAM1CXCR5JAK1TNFRSF1ACXCR6TLR3IL5NOD1IL4PTGS2CCL17CASP8MAPK8KITLGTGFB3
Genes (56): CXCR1, CD80, CD8A, IL9, CXCR5, STAT1, HLA-DRB5, CXCL5, TGFBI, NOD1, CXCL11, TLR9, IL15, CCL4, CD19, CSF2, CSF3, CCL17, JUN, IL4, CD40LG, TLR2, CXCR6, GZMB, CD276, IL1RN, TNFRSF1A, PTPRC, IL5, SELE, MYD88, JAK1, IL23A, IL13, MAPK8, CXCL16, MMP9, TLR3, IL1A, IL1B, IL2RA, TGFB1, CXCR2, VCAM1, CASP8, CXCL9, TLR7, CCL20, STAT6, CXCL13, CCR8, KITLG, TGFB3, GAPDH, PTGS2, CXCL1
